Paper: PMC11879466
Source: Rummagene, which extracts columns of genes from supplementary tables. Genes are given as human symbols even where the study used another organism, and not in the table's order.

Column: gkaf138_supplemental_file.pdf-1-Gene_name
Genes (10): CTCF, GLI1, GRHL1, MEF2A, NFIA, NFIB, PURA, RFX3, RREB1, RUNX1

Column: gkaf138_supplemental_file.pdf-1-Gene_name_1
Genes (10): CUX2, E2F4, GLI2, GLIS3, RARG, RFX2, SPI1, SPIC, TEAD2, TGIF1
